Paper: PMC7507731
Source: Rummagene, which extracts columns of genes from supplementary tables. Genes are given as human symbols even where the study used another organism, and not in the table's order.

Column: 12881_2020_Article_1123.nxml--Gene
Caption: mix: 40 ng of genomic DNA, 0.5 mM of each primer as previously described [2**1**]  Primers and probes used for the analyses of genetic polymorphisms in PCR and ddPCRSLC6A4R-AGTCCGCGCGGGATTCHTR1AR-GGAAGAAGACCGAGTGTGTCATNR3C1[C/G]ATCAGCAGACATAACTTGTCTACTTTATGGCAAGAACCCTGTGAGCAAGACCTGTGTCTAAFKBP5R-ATCTCTTGTGCCAGCAGTAGOXTR
Genes (5): HTR1A, FKBP5, NR3C1, SLC6A4, OXTR
